Paper: PMC9854375 (part 1 of 2)
Gene lists read by software from the paper's tables and supplementary files (Rummagene). Names were converted to human gene symbols, whatever the organism studied; row order is not kept.

Column: peerj-11-14384-s001.xlsx-MKN_45SvsMKN_45C-Gene_name
Caption: N1.5 or b0.666 were up or downregulated by the Lysacetylation sites, as indicated in **Table S1**  Differentially expressed lysine acetylation sites  Click here for additional data file
Genes (688): A1CF AARS1 AATF ABI1 ACAA2 ACADVL ACAT1 ACLY ACO1 ACOT9 ACP1 ACSM4 ACTG1 ACTN4 ACTR3 ACY1 ADH5 ADSL AFG2B AFG3L2 AGPS AHCY AHCYL1 AHNAK2 AHR AHSG AIFM1 AIMP1 AIMP2 AKR1B1 AKR1C1 ALAS1 ALDH1A3 ALDH2 ALDH6A1 ALDOA ALG5 AMOT ANKRD54 ANXA4 AP1B1 API5 APOH ARCN1 ARFGAP2 ARHGDIA ARHGEF28 ARHGEF7 ARMC6 ARPC1B ARPC4 ASPH ASS1 ATAD3A ATE1 ATG3 ATP5PO ATP6V1A ATP6V1B2 ATP6V1E1 B4GALT1 BAG2 BANF1 BKGD BLM BLMH BLVRA BMS1 BPNT1 BRD1 BRPF3 BUB3 CAMK2D CAND1 CANX CAP1 CAPN1 CAPRIN1 CAPZA2 CAPZB CAV1 CBFB CBR1 CBX5 CC2D2B CCAR1 CCDC6 CCDC73 CCNK CCT3 CCT4 CCT5 CCT6A CD55 CD59 CDC42 CDK11B CENPF CEP350 CFAP58 CFL1 CHCHD3 CHCHD6 CHEK1 CHMP1A CHMP4B CHORDC1 CKAP4 CKAP5 CLGN CLIC1 CLIC4 CLIP1 CLTC CLTCL1 CMBL CMTR1 CNBP CNOT11 CNP COL2A1 COMMD6 COPA COPB2 CORO1C COX17 CPNE3 CPT2 CREBBP CRIP1 CTCFL CTNNA1 CTNND1 CTPS1 CTSC CTSZ CTTN CUL3 CWC15 CYFIP1 DAZAP1 DCDC1 DCTN1 DCTN5 DDB1 DDT DDX1 DDX17 DDX19A DDX21 DDX24 DDX39B DDX46 DDX5 DDX54 DEK DFFA DHX15 DHX9 DLD DNAH3 DNAJB1 DNAJC7 DNM2 DNMT1 DOCK1 DSP DSTN DUSP16 DYNC1H1 EAF1 ECH1 EDF1 EEF2 EFHD2 EIF1 EIF1AX EIF2B3 EIF3H EIF3I EIF3J EIF4G1 EIF5A2 EMG1 EML1 ENO1 EP300 EPCAM ERLIN1 ERLIN2 ESD ETFA EVI2A F3 F9 FABP5 FAHD2A FAM193A FAM3C FASN FBL FEN1 FHL2 FIP1L1 FLNA FLNB FRG1 FTO FTSJ3 FYCO1 GABPA GALE GALNT3 GANAB GARS1 GART GATD3 GATM GCN1 GDI2 GEMIN5 GFM1 GFPT1 GFPT2 GGCT GMDS GMEB2 GNAS GOSR1 GOT1 GPC4 GPD2 GRIPAP1 GRXCR2 GSPT1 GSR GTF2I GTPBP1 GTPBP4 H1-4 H2AC12 H2AX H2AZ1 H2AZ2 H3-3A H3C15 H4C1 H4C7 HABP2 HADH HADHA HADHB HDAC1 HDGF HDLBP HIBCH HINT3 HMGA1 HMGB1 HMGB2 HMGB3 HMGCL HMGCS1 HMGCS2 HMOX2 HNRNPA1 HNRNPA3 HNRNPC HNRNPD HNRNPM HNRNPR HNRNPU HNRNPUL1 HNRNPUL2 HP1BP3 HSD17B2 HSD17B4 HSP90AA1 HSP90AB1 HSP90B1 HSPA4 HSPA4L HSPA5 HSPA9 HSPH1 HTATSF1 HUWE1 HYOU1 IDH1 IDH3A IDI1 IER5 IFI30 IGF2R IGFBP2 IMMT IMPDH2 ING4 INTS3 IPO5 IQGAP2 ITGA2 ITGA6 ITGB4 ITGB6 ITPR3 ITPRID2 JADE2 KDM3A KIAA1217 KIF21A KIF5B KLC2 KMT2B KMT2C LACTB LAMA2 LAMA3 LASP1 LDHA LEMD2 LGALS3 LIG1 LIMA1 LIMS1 LMAN1 LOC102724594 LONP1 LRBA LRCH1 LRP5 LRPPRC LRRC47 LTV1 MACROH2A1 MANF MAP1A MAP2K2 MBNL2 MBTD1 MCM6 MCTS1 ME1 MEAF6 MECR MET MIF MIS12 MKI67 MLKL MLLT1 MRPL3 MRPL32 MRPL38 MRPL39 MRPS12 MRPS17 MRPS28 MSH6 MTHFD1 MTO1 MTREX MYH10 MYH9 MYO18A MYO6 MYOF NAA15 NAE1 NANS NAP1L1 NARS1 NCOA2 NDE1 NDRG1 NDUFA8 NEFL NFAT5 NIBAN2 NIPBL NIPSNAP2 NNT NOLC1 NOP58 NPEPPS NPM1 NSDHL NSUN2 NT5C NUCLEOLIN NUDT4B NUMA1 NUMB NUP62 OCIAD1 OCIAD2 OGDH OLA1 OR2G2 OSBPL8 OTUB1 P4HB PACSIN2 PAFAH1B1 PAICS PARK7 PBX4 PCBP1 PCID2 PCNP PDAP1 PDCD6IP PDHA1 PDHB PDIA3 PDIA6 PDLIM1 PDPK1 PDXDC1 PFN1 PFN2 PGAM1 PGD PGK1 PHACTR4 PHB1 PHB2 PICK1 PIN4 PIP4K2B PIP4K2C PKM PLEC PLS3 PM20D2 PMPCA PNPLA8 POLDIP3 POLG POLR1B POSTN PPA2 PPIA PPIB PPM1G PPP1CA PPP1R10 PPP1R1B PPP2CA PPP2R5D PPP3R1 PPT1 PRDX1 PRDX5 PRDX6 PRKAR1A PRKAR2A PRKCA PRKDC PRPF8 PRR12 PRRC1 PRRC2C PSMA6 PSMC3 PSMC4 PSMC5 PSMC6 PSMD1 PSMD11 PSMD6 PSME3IP1 PTCHD3 PTGES3 PTPN11 PUF60 PYGB RAB1A RACK1 RAD50 RAN RANBP1 RANBP2 RARS1 RAVER1 RB1 RBBP5 RBBP7 RBM12 RBM47 RBP4 RELA RHEB RHOA RNF213 RNF40 RPA1 RPE RPL10 RPL11 RPL15 RPL17 RPL18 RPL19 RPL21 RPL26 RPL27 RPL3 RPL34 RPL35A RPL5 RPL6 RPL7 RPL8 RPN1 RPN2 RPS11 RPS13 RPS14 RPS16 RPS18 RPS2 RPS20 RPS3A RPS4X RPS5 RPS6 RPS9 RRM1 RRP15 RSF1 RSL1D1 RTCB S100A10 S100A2 S100A6 SAE1 SAFB2 SBDS SCAF11 SCRIB SDHA SEC13 SEC14L2 SEC31A SEC61B SEPHS1 SEPHS2 SEPTIN7 SEPTIN8 SERPINB5 SERPINH1 SF1 SF3A1 SF3A2 SFPQ SHANK2 SHMT2 SKP1 SLC25A24 SLC35A4 SLC3A2 SLC4A2 SMC2 SMC3 SMCHD1 SMS SNRPC SNX6 SORBS3 SORD SOX9 SP100 SPATS2L SPECC1L SPINT2 SPSB1 SPTAN1 SPTBN1 SREK1IP1 SRPRB SRRM1 SRRM2 SRRT SSRP1 STAG2 STARD10 STARD7 STAT1 STIP1 STK26 STMN2 STRAP STT3A STT3B SUB1 SUCLA2 SYMPK SYNCRIP TAGLN2 TATDN1 TES THOC2 TIAM1 TIMCC TKT TLK1 TLN1 TMPO TMPRSS4 TNRC18 TOP1 TOP2B TPD52 TPD52L2 TRERF1 TRIM33 TRIM65 TRIM8 TRIP11 TRIR TRMT1 TSLIG3B TSN TSPAN15 TST TTR TUFM TXNDC5 TXNRD1 TYW3 U2AF2 UBA2 UBA52 UBE2I UBE2L3 UBE2M UBE2V1 UBE2V2 UBE2Z UBE3A UBLCP1 UBTF UFC1 UGP2 UHRF1 UMPS UNC45A UPF1 UPF2 UQCRFS1 USP5 USP9X UTP15 UXS1 VAPA VAPB VCL VCP VDAC1 VDAC2 VDAC3 VEGFA VPS35 VRK1 WARS1 WBP11 WDR5 WDR88 WRNIP1 XPNPEP1 XPO1 XPO5 XRCC6 XRN2 YWHAB ZC3H13 ZC3HAV1 ZCCHC8 ZFYVE16 ZHX3 ZMAT2 ZMYM2 ZNF148 ZNF292 ZNF33B ZNF347 ZNF770

Column: peerj-11-14384-s007.xlsx-Site_quant-Gene_name
Caption: Raw data of LC/MS-MSMS identified information  Click here for additional data file
Genes (1911): A1CF AAMDC AARS1 AATF ABCD3 ABCE1 ABCF1 ABCF2 ABI1 ABLIM1 ACAA2 ACACA ACAD9 ACADVL ACAT1 ACIN1 ACLY ACO1 ACO2 ACOT11 ACOT13 ACOT7 ACOT9 ACOX1 ACP1 ACSL3 ACSL4 ACSM4 ACSS1 ACSS2 ACTG1 ACTN1 ACTN4 ACTR1A ACTR2 ACTR3 ACY1 ACYP1 ADAR ADH1C ADH5 ADK ADRM1 ADSL ADSS2 AFF4 AFG2B AFG3L2 AGFG1 AGPAT3 AGPS AGR2 AGR3 AHCY AHCYL1 AHNAK AHNAK2 AHR AHSA1 AHSG AIFM1 AIMP1 AIMP2 AK1 AK2 AK3 AK4 AKAP8L AKR1A1 AKR1B1 AKR1C1 AKR7A2 ALAS1 ALDH16A1 ALDH18A1 ALDH1A1 ALDH1A3 ALDH2 ALDH3A1 ALDH3A2 ALDH6A1 ALDH7A1 ALDH9A1 ALDOA ALG5 AMOT AMPD2 ANAPC16 ANAPC7 ANK3 ANKRD22 ANKRD54 ANKS1A ANLN ANP32A ANP32B ANP32E ANXA1 ANXA11 ANXA2 ANXA4 ANXA5 AP1B1 AP1G1 AP1M2 AP2A1 AP2S1 AP3B1 AP3D1 APEH APEX1 API5 APOH APOO ARCN1 ARF6 ARFGAP2 ARFIP1 ARHGDIA ARHGEF16 ARHGEF28 ARHGEF7 ARIH1 ARL11 ARL6IP1 ARMC6 ARMC8 ARPC1B ARPC2 ARPC3 ARPC4 ARPC5 ASAP2 ASCC3 ASNS ASPH ASS1 ATAD1 ATAD3A ATE1 ATG3 ATIC ATL3 ATOX1 ATP1A1 ATP1B1 ATP2A2 ATP5F1A ATP5F1B ATP5F1C ATP5IF1 ATP5MG ATP5MK ATP5PB ATP5PD ATP5PF ATP5PO ATP6V1A ATP6V1B2 ATP6V1C1 ATP6V1E1 ATXN10 ATXN2L AURKC AVIL B2M B4GALT1 BAG2 BAG5 BAIAP2L1 BANF1 BAZ1A BAZ1B BAZ2A BCAP31 BCAS2 BCAT2 BCL9L BCLAF1 BIRC6 BKGD BLM BLMH BLVRA BMS1 BOLA2 BPHL BPNT1 BRD1 BRI3BP BRIX1 BRPF1 BRPF3 BTAF1 BUB3 BUD31 BZW1 BZW2 C1orf174 CA2 CAB39 CACYBP CAD CALB2 CALM3 CALR CAMK2D CAMK2G CAMSAP3 CAND1 CANX CAP1 CAPG CAPN1 CAPNS1 CAPRIN1 CAPZA1 CAPZA2 CAPZB CARHSP1 CARS1 CASP6 CAST CAT CAV1 CBFB CBR1 CBX3 CBX5 CC2D2B CCAR1 CCAR2 CCDC124 CCDC175 CCDC43 CCDC47 CCDC50 CCDC6 CCDC73 CCN2 CCNK CCNT1 CCT2 CCT3 CCT4 CCT5 CCT6A CCT7 CCT8 CD2AP CD55 CD59 CD9 CDA CDC123 CDC37 CDC42 CDC45 CDC50A CDC5L CDC73 CDH1 CDK1 CDK11B CDKN2AIP CDS1 CEBPB CEBPZ CENPF CENPV CEP350 CFAP58 CFL1 CGN CHCHD3 CHCHD6 CHD4 CHEK1 CHMP1A CHMP1B CHMP4A CHMP4B CHMP5 CHORDC1 CHTF18 CIAPIN1 CISD2 CKAP4 CKAP5 CKB CKMT1A CLDN1 CLGN CLIC1 CLIC4 CLIP1 CLPB CLTA CLTB CLTC CLTCL1 CLUH CMBL CMC1 CMIP CMPK1 CMTR1 CNBP CNDP2 CNIH4 CNN2 CNOT1 CNOT11 CNOT3 CNOT9 CNP COG3 COL2A1 COL6A5 COMMD6 COMT COPA COPB1 COPB2 COPG1 COPS2 COPS7B COPZ1 CORO1B CORO1C COTL1 COX17 COX4I1 COX5A COX5B COXFA4 CPNE1 CPNE3 CPSF2 CPSF4 CPSF6 CPT2 CREBBP CRIP1 CRK CRTC1 CRYZ CS CSDE1 CSE1L CSNK1A1 CSNK2B CSRP1 CSTB CSTF2 CSTF3 CTCFL CTH CTNNA1 CTNND1 CTPS1 CTSB CTSC CTSD CTSZ CTTN CUL3 CUL4A CWC15 CXCL8 CYB5R3 CYC1 CYCS CYFIP1 CYRIB DAD1 DAP DARS1 DAZAP1 DBI DBNL DCDC1 DCPS DCTN1 DCTN2 DCTN5 DCTN6 DDAH2 DDB1 DDOST DDT DDX1 DDX17 DDX18 DDX19A DDX21 DDX23 DDX24 DDX39A DDX39B DDX3X DDX42 DDX46 DDX47 DDX5 DDX54 DDX56 DDX6 DECR1 DEK DEPTOR DFFA DHCR7 DHTKD1 DHX15 DHX36 DHX38 DHX9 DIAPH1 DIS3 DLAT DLD DLG3 DLST DNAAF5 DNAH3 DNAJA1 DNAJA2 DNAJA3 DNAJB1 DNAJC10 DNAJC18 DNAJC3 DNAJC7 DNAJC8 DNM1L DNM2 DNMT1 DOCK1 DOCK2 DOCK6 DOCK7 DPP3 DRG1 DSP DST DSTN DUSP16 DYNC1H1 DYNC1LI1 DYNC1LI2 EAF1 EBNA1BP2 EBP EBPL ECH1 ECHS1 ECI1 ECI2 ECPAS EDF1 EEA1 EEF1B2 EEF1D EEF1E1 EEF1G EEF2 EFHD2 EFTUD2 EHD1 EHD2 EHD4 EHHADH EIF1 EIF1AX EIF2A EIF2AK2 EIF2B1 EIF2B2 EIF2B3 EIF2S1 EIF2S2 EIF2S3 EIF3A EIF3B EIF3C EIF3D EIF3E EIF3F EIF3G EIF3H EIF3I EIF3J EIF3L EIF3M EIF4A1 EIF4A2 EIF4A3 EIF4B EIF4E EIF4G1 EIF4G2 EIF5 EIF5A2 EIF5B ELAC2 ELAVL1 ELOB EMG1 EML1 EML2 EML4 EMP2 ENO1 ENTPD5 EP300 EPB41L1 EPCAM EPHX1 EPRS1 EPS15L1 EPS8L3 ERAP2 ERH ERI3 ERLIN1 ERLIN2 ERO1A ERP29 ERP44 ESD ESRP1 ESRP2 ESYT1 ESYT2 ETF1 ETFA ETFB EVI2A EWSR1 EXOSC1 EXOSC4 EZR F10 F3 F9 FABP5 FADD FAHD1 FAHD2A FAM120A FAM193A FAM193B FAM3C FAM50B FANCI FARSA FARSB FASN FBL FDPS FEN1 FH FHL1 FHL2 FIP1L1 FIS1 FKBP1A FKBP2 FKBP3 FKBP4 FKBP5 FLII FLNA FLNB FMC1 FMR1 FNDC3A FOXRED1 FRG1 FSCN1 FTO FTSJ3 FUBP1 FXR1 FXR2 FYCO1 G3BP1 G6PD GABPA GALE GALK2 GALM GALNT3 GALNT7 GANAB GAPDH GAPVD1 GARS1 GART GATD3 GATM GBF1 GCLC GCN1 GDA GDI1 GDI2 GEMIN4 GEMIN5 GFM1 GFM2 GFPT1 GFPT2 GGA1 GGCT GGH GHITM GLB1 GLG1 GLO1 GLOD4 GLRX3 GLUD1 GMDS GMEB2 GMPR2 GMPS GNAI1 GNAS GNE GNPDA1 GOLGA4 GOLIM4 GOLM2 GOLPH3 GOLPH3L GOLT1B GON4L GOSR1 GOT1 GOT2 GPC4 GPD2 GPHN GPI GPRC5A GPS1 GRB2 GRIPAP1 GRPEL1 GRXCR2 GSN GSPT1 GSR GSTM3 GSTO1 GSTP1 GTF2E1 GTF2I GTF3C4 GTPBP1 GTPBP4 GTSE1 H1-0 H1-2 H1-4 H1-5 H2AC12 H2AC21 H2AC6 H2AX H2AZ1 H2AZ2 H2BC11 H2BC13 H2BC14 H2BC15 H2BC17 H2BC18 H2BC21 H2BC4 H2BC5 H3-3A H3C15 H4C1 H4C7 HAAO HABP2 HACD3 HADH HADHA HADHB HARS1 HAUS6 HBS1L HCCS HCFC1 HDAC1 HDGF HDLBP HEATR1 HELZ2 HEXB HIBCH HIGD1A HINT1 HINT3 HIRA HK2 HKDC1 HMBS HMGA1 HMGB1 HMGB2 HMGB3 HMGCL HMGCS1 HMGCS2 HMOX2 HNRNPA0 HNRNPA1 HNRNPA2B1 HNRNPA3 HNRNPAB HNRNPC HNRNPD HNRNPDL HNRNPF HNRNPH2 HNRNPH3 HNRNPK HNRNPL HNRNPM HNRNPR HNRNPU HNRNPUL1 HNRNPUL2 HOOK1 HP1BP3 HPRT1 HS1BP3 HSD17B10 HSD17B12 HSD17B2 HSD17B4 HSD17B7 HSP90AA1 HSP90AB1 HSP90B1 HSPA1B HSPA4 HSPA4L HSPA5 HSPA8 HSPA9 HSPD1 HSPE1 HSPH1 HTATSF1 HUWE1 HYOU1 HYPK IARS1 IARS2 IDE IDH1 IDH2 IDH3A IDH3B IDI1 IER5 IFI30 IFNGR1 IGF2BP1 IGF2R IGFBP2 IK IMMT IMPDH2 INF2 ING4 INPP5K INTS13 INTS3 IPO5 IPO7 IQGAP1 IQGAP2 IRF2BP1 ISOC1 IST1 ITGA2 ITGA2B ITGA6 ITGB1 ITGB4 ITGB6 ITPA ITPR3 ITPRID2 IVD JADE1 JADE2 JADE3 JPT1 JPT2 KARS1 KAT6A KAT6B KDM1A KDM3A KHDRBS2 KHSRP KIAA1217 KIF13B KIF21A KIF5B KLC2 KMT2B KMT2C KMT2D KPNB1 KRT18 KTN1 L2HGDH LACTB LACTB2 LAD1 LAMA2 LAMA3 LAMP1 LAP3 LARP1 LARS1 LASP1 LBR LDHA LDHB LEMD2 LGALS1 LGALS3 LGALS3BP LGALS4 LIG1 LIMA1 LIMS1 LLPH LMAN1 LMNA LMNB1 LMNB2 LMO7 LOC102724594 LONP1 LPP LRBA LRCH1 LRP5 LRPAP1 LRPPRC LRRC47 LRRC59 LRRFIP1 LSM12 LSM5 LSM7 LTA4H LTV1 LUC7L3 LYAR LYPLA2 MACROH2A1 MACROH2A2 MAGOH MAK16 MAN2A1 MANF MAOB MAP1A MAP1S MAP2K1 MAP2K2 MAP2K3 MAP4 MAP7 MAPK14 MAPRE1 MAT2A MAT2B MATR3 MAZ MBD3 MBNL1 MBNL2 MBTD1 MCCC2 MCM2 MCM3 MCM4 MCM5 MCM6 MCM7 MCTS1 MCU MDH1 MDH2 MDN1 ME1 ME2 MEAF6 MECP2 MECR MED13L MED7 MEN1 MET METAP1 METTL15 MGST1 MIA3 MICU1 MIF MIS12 MISP MIX23 MKI67 MLKL MLLT1 MMP14 MOB1A MORC2 MPC1 MPV17 MRE11 MRPL12 MRPL18 MRPL2 MRPL20 MRPL21 MRPL27 MRPL3 MRPL30 MRPL32 MRPL38 MRPL39 MRPL4 MRPL47 MRPL53 MRPL9 MRPS10 MRPS12 MRPS17 MRPS23 MRPS27 MRPS28 MRPS35 MRPS7 MRPS9 MRRF MRS2 MRTO4 MSH2 MSH6 MSL1 MT-ATP8 MTCH2 MTDH MTHFD1 MTHFD2 MTHFS MTO1 MTREX MTUS1 MTX1 MUC1 MVP MYBBP1A MYDGF MYH10 MYH14 MYH9 MYL12A MYL6 MYO18A MYO1D MYO6 MYOF NAA15 NAA30 NAA50 NADSYN1 NAE1 NAMPT NANS NAP1L1 NAP1L4 NAPG NARS1 NARS2 NAT10 NAXD NAXE NBN NCBP1 NCBP3 NCEH1 NCOA2 NCOR1 NDE1 NDRG1 NDUFA10 NDUFA5 NDUFA8 NDUFB3 NDUFB6 NDUFB9 NDUFC2 NDUFS4 NDUFS6 NDUFV2 NEDD8 NEFL NELFA NELFCD NFAT5 NFYC NHP2 NHSL1 NIBAN1 NIBAN2 NIFK NIPBL NIPSNAP2 NIPSNAP3A NIT2 NMD3 NME2 NMI NMT1 NNMT NNT NOC4L NOLC1 NONO NOP16 NOP2 NOP56 NOP58 NPAT NPC2 NPEPPS NPM1 NPNT NQO1 NRDC NSD3 NSDHL NSUN2 NT5C NT5C3A NT5C3B NT5DC1 NUCB1 NUCB2 NUCLEOLIN NUDC NUDCD2 NUDT21 NUDT4B NUFIP2 NUMA1 NUMB NUP153 NUP188 NUP210 NUP214 NUP50 NUP62 NUP85 NUSAP1 OAT OCIAD1 OCIAD2 OGDH OGFR OLA1 OPA1 OR2G2 OR6C2 ORC3 OSBPL8 OTUB1 OTUD6B OTULIN OXSR1 P4HA1 P4HB PA2G4 PABPC1 PABPC4 PABPC4L PABPN1L PACSIN2 PAFAH1B1 PAFAH1B2 PAICS PAIP1 PAK2 PARK7 PARN PARP1 PAXBP1 PBK PBX4 PCBD1 PCBP1 PCBP2 PCCA PCCB PCID2 PCK2 PCNA PCNP PCYOX1 PDAP1 PDCD10 PDCD11 PDCD5 PDCD6IP PDHA1 PDHB PDHX PDIA3 PDIA4 PDIA6 PDLIM1 PDPK1 PDS5A PDS5B PDXDC1 PEBP1 PES1 PEX11B PFDN1 PFDN5 PFKL PFKP PFN1 PFN2 PGAM1 PGAM5 PGD PGK1 PGLS PGM1 PGM2 PGM3 PGRMC1 PGRMC2 PHACTR4 PHB1 PHB2 PHF2 PHF6 PHGDH PIAS4 PICK1 PIK3R2 PIN4 PIP4K2A PIP4K2B PIP4K2C PIR PITPNA PITPNB PITRM1 PKM PKN2 PLEC PLEKHA7 PLIN3 PLK1 PLPBP PLPP3 PLRG1 PLS1 PLS3 PLXNB2 PM20D2 PMM2 PMPCA PNP PNPLA8 PNPT1 POF1B POLDIP3 POLG POLR1A POLR1B POLR2A POLR2B POLR2E POSTN PPA1 PPA2 PPCS PPFIA1 PPIA PPIAL4A PPIAL4G PPIB PPID PPIF PPIG PPIH PPIL1 PPM1B PPM1G PPME1 PPP1CA PPP1CB PPP1R10 PPP1R11 PPP1R1B PPP1R2B PPP1R7 PPP1R8 PPP2CA PPP2R1A PPP2R2C PPP2R5A PPP2R5D PPP3R1 PPP6C PPP6R3 PPT1 PQBP1 PRC1 PRCC PRDX1 PRDX2 PRDX3 PRDX5 PRDX6 PRKAA1 PRKACA PRKAR1A PRKAR2A PRKCA PRKCSH PRKDC PRMT1 PRMT5 PRP4K PRPF19 PRPF31 PRPF4 PRPF6 PRPF8 PRPH2 PRPS1 PRPS2 PRR12 PRRC1 PRRC2C PRXL2A PSAP PSAT1 PSIP1 PSMA1 PSMA2 PSMA3 PSMA4 PSMA5 PSMA6 PSMA7 PSMB1 PSMB10 PSMB2 PSMB3 PSMB6 PSMC1 PSMC2 PSMC3 PSMC4 PSMC5 PSMC6 PSMD1 PSMD11 PSMD12 PSMD13 PSMD14 PSMD2 PSMD3 PSMD4 PSMD6 PSMD7 PSMD8 PSME1 PSME2 PSME3 PSME3IP1 PSMF1 PSMG1 PSPC1 PTBP1 PTBP3 PTCD3 PTCHD3 PTER PTGES3 PTGR1 PTPN11 PTPN12 PUF60 PUM3 PURB PYCR1 PYGB RAB10 RAB11A RAB14 RAB18 RAB1A RAB1B RAB21 RAB5C RABL6 RAC1 RACK1 RAD50 RAE1 RALB RALY RAN RANBP1 RANBP10 RANBP2 RANGAP1 RARS1 RARS2 RAVER1 RB1 RBBP5 RBBP7 RBM12 RBM14 RBM15B RBM17 RBM25 RBM28 RBM3 RBM39 RBM47 RBM4B RBMX RBP4 RBPJ RCC1 RCC2 RCE1 RCN1 RDH12 RDX RECQL REEP5 RELA RER1 RFC4 RHEB RHOA RHOT1 RIDA RIN1 RMND1 RNASEH2A RNASEL RNASET2 RNF20 RNF213 RNF25 RNF40 RNMT RNPEP RO60 ROCK1 RPA1 RPE RPIA RPL10 RPL10A RPL11 RPL12 RPL13 RPL13A RPL14 RPL15 RPL17 RPL18 RPL18A RPL19 RPL21 RPL22 RPL23 RPL23A RPL24 RPL26 RPL27 RPL27A RPL28 RPL29 RPL3 RPL30 RPL31 RPL32 RPL34 RPL35 RPL35A RPL36 RPL36A RPL36AL RPL37 RPL37A RPL4 RPL5 RPL6 RPL7 RPL7A RPL8 RPL9 RPLP0 RPN1 RPN2 RPRD1B RPS10 RPS11 RPS12 RPS13 RPS14 RPS15 RPS15A RPS16 RPS17 RPS18 RPS19 RPS2 RPS20 RPS21 RPS23 RPS24 RPS25 RPS27A RPS28 RPS29 RPS3 RPS3A RPS4X RPS5 RPS6 RPS7 RPS8 RPS9 RPSA RRBP1 RRM1 RRP12 RRP15 RSF1 RSL1D1 RSPO3 RTCB RTN1 RTN3 RTN4 RTRAF RUSF1 RUVBL1 RUVBL2 RWDD2B S100A10 S100A11 S100A16 S100A2 S100A4 S100A6 S100P SACK1B SAE1 SAFB SAFB2 SAP18 SAR1B SARNP SART1 SBDS SCAF1 SCAF11 SCP2 SCRIB SCRN1 SCRN3 SDF2 SDHA SDHB SEC13 SEC14L2 SEC16A SEC23A SEC24B SEC31A SEC61B SELENOF SELENOI SEMA4B SEPHS1 SEPHS2 SEPTIN10 SEPTIN11 SEPTIN2 SEPTIN6 SEPTIN7 SEPTIN8 SEPTIN9 SERBP1 SERP2 SERPINB1 SERPINB5 SERPINB6 SERPINH1 SET SETD3 SF1 SF3A1 SF3A2 SF3A3 SF3B1 SF3B2 SFN SFPQ SFXN1 SGPL1 SGTA SH2D4A SH3BGRL3 SH3GL1 SHANK2 SHMT1 SHMT2 SHTN1 SKIC3 SKP1 SLC12A6 SLC16A1 SLC1A5 SLC25A1 SLC25A13 SLC25A24 SLC25A3 SLC25A4 SLC25A5 SLC25A6 SLC35A4 SLC35E1 SLC38A1 SLC3A2 SLC4A2 SLC75A1 SLK SMARCA2 SMARCC2 SMARCE1 SMC1A SMC1B SMC2 SMC3 SMCHD1 SMS SMU1 SMYD5 SND1 SNRNP200 SNRNP40 SNRNP70 SNRPA1 SNRPB2 SNRPC SNRPD2 SNRPD3 SNRPF SNRPG SNU13 SNX2 SNX3 SNX5 SNX6 SNX8 SOD1 SOD2 SON SORBS3 SORD SOX9 SP100 SP3 SPAG9 SPARC SPATA18 SPATS2L SPCS2 SPCS3 SPECC1L SPINT2 SPSB1 SPTAN1 SPTBN1 SPTLC1 SQOR SQSTM1 SRC SREK1IP1 SRP68 SRP72 SRP9 SRPRA SRPRB SRRM1 SRRM2 SRRT SRSF10 SRSF3 SRSF4 SRSF6 SRSF7 SSB SSR2 SSR3 SSRP1 ST14 STAG2 STAM2 STAP2 STARD10 STARD7 STAT1 STAT3 STEEP1 STIP1 STK24 STK26 STMN1 STMN2 STRAP STRBP STT3A STT3B STXBP3 SUB1 SUCLA2 SUCLG1 SUCLG2 SUGP2 SUGT1 SULT1C2 SUMO1 SUMO2 SUN1 SUPT16H SUPT5H SUPT6H SURF4 SYMPK SYNCRIP SYNE2 SYNRG TAF15 TAF7L TAGLN2 TALDO1 TAP2 TARDBP TARS1 TATDN1 TAX1BP3 TBCD TBCE TBCK TCEA1 TCOF1 TCP1 TEAD1 TECR TES TESC TESPA1 TFAM TFRC TGOLN2 THG1L THOC2 THOC6 THOP1 THRAP3 THUMPD1 TIAM1 TIMCC TJP1 TJP2 TK1 TKT TLE1 TLK1 TLN1 TM9SF2 TM9SF3 TMED10 TMED4 TMEM41B TMEM68 TMOD3 TMPO TMPRSS4 TNPO1 TNRC18 TOMM34 TOMM70 TOP1 TOP2A TOP2B TOR1AIP1 TP53BP1 TP53RK TPD52 TPD52L2 TPI1 TPM4 TPMT TPP2 TPR TPT1 TRAP1 TRERF1 TRIM25 TRIM28 TRIM33 TRIM65 TRIM8 TRIP11 TRIP12 TRIR TRMT1 TRMT10C TRMT1L TSLIG3B TSN TSNAX TSPAN15 TSPAN8 TST TTR TUBA1C TUBA4A TUBB4B TUFM TWF1 TWF2 TXLNA TXN TXNDC17 TXNDC5 TXNDC9 TXNRD1 TXNRD2 TYW1 TYW3 U2AF2 UAP1 UBA1 UBA2 UBA3 UBA52 UBA6 UBE2I UBE2K UBE2L3 UBE2M UBE2N UBE2R2 UBE2V1 UBE2V2 UBE2Z UBE3A UBLCP1 UBR4 UBTF UCHL5 UFC1 UGDH UGGT1 UGGT2 UGP2 UGT1A6 UHRF1 UHRF2 UMPS UNC45A UPF1 UPF2 UQCC2 UQCRC2 UQCRFS1 USP14 USP22 USP39 USP5 USP7 USP9X UTP11 UTP15 UTP18 UTP4 UXS1 VAC14 VAMP7 VAPA VAPB VARS1 VAV2 VBP1 VCL VCP VDAC1 VDAC2 VDAC3 VEGFA VILL VPS11 VPS26A VPS29 VPS35 VPS45 VPS4A VRK1 VTA1 WAC WARS1 WARS2 WBP11 WDR1 WDR12 WDR43 WDR5 WDR87 WDR88 WNT9A WRNIP1 XPNPEP1 XPO1 XPO5 XPO7 XPOT XRCC1 XRCC5 XRCC6 XRN1 XRN2 XXYLT1 YARS1 YARS2 YBX1 YBX3 YLPM1 YME1L1 YTHDC1 YTHDF2 YWHAB YWHAE YWHAG YWHAH YWHAQ YWHAZ ZC3H13 ZC3H14 ZC3H15 ZC3H7B ZC3HAV1 ZCCHC8 ZFP36 ZFR ZFYVE16 ZHX3 ZMAT2 ZMIZ2 ZMPSTE24 ZMYM2 ZNF148 ZNF207 ZNF280C ZNF280D ZNF292 ZNF33B ZNF347 ZNF530 ZNF652 ZNF668 ZNF770 ZNF85 ZNHIT1 ZPR1 ZRANB2 ZZZ3

Column: peerj-11-14384-s006.xlsx-Q1_Pathway2Protein-Gene_name
Caption: Th17 cell differentiation (p = 0.0013603) were in the downregulated protein cluster (Fig. 8B; **Table S6**)  Lys acetylation datasets of cellular pathways  Click here for additional data file
Genes (178): ACAA2 ACAT1 ACLY ACP1 ACTR3 ADH5 ADSL AHCYL1 ALDH1A3 ALDH2 ALDH6A1 ALDOA AP1B1 ARFGAP2 ARHGEF7 ASPH ATG3 ATP6V1A ATP6V1B2 BPNT1 CAMK2D CAPZB CCDC6 CFL1 COX17 CPT2 CTNNA1 CTNND1 CTSZ CYFIP1 DAZAP1 DDX39B DDX5 DHX15 DLD DNAH3 DNM2 DNMT1 DSP ECH1 EEF2 EIF1 EIF1AX EIF3H EIF3I ENO1 FABP5 FBL FLNA GARS1 GART GATM GEMIN5 GMDS GNAS GSR GTPBP4 H3-3A H3C15 H4C7 HADHA HADHB HDAC1 HIBCH HMGB1 HMGCL HMGCS1 HMGCS2 HNRNPM HNRNPU HNRNPUL1 HSP90AA1 HSP90AB1 HSPA4 HUWE1 IGF2R IMPDH2 IQGAP2 ITGB4 ITPR3 KDM3A KLC2 KMT2B KMT2C LOC102724594 MACROH2A1 MCM6 ME1 MRPS12 MYH9 MYO6 NANS NARS1 NDUFA8 NNT NSDHL NUCLEOLIN OGDH P4HB PAFAH1B1 PARK7 PCBP1 PDCD6IP PDHA1 PDHB PDIA3 PGD PGK1 PIP4K2C PKM PPA2 PPIA PPP1R1B PRDX1 PRKAR1A PRKAR2A PRKDC PSMC3 PSMD1 PSMD11 PSMD6 PTGES3 PTPN11 PUF60 PYGB RAB1A RAD50 RAN RANBP1 RANBP2 RARS1 RB1 RPE RPL10 RPL11 RPL17 RPL18 RPL19 RPL27 RPL3 RPN1 RPS20 RPS3A RPS4X RRM1 SAE1 SBDS SEC13 SEC31A SEC61B SEPHS1 SEPTIN7 SKP1 SMC3 SMS SNRPC SNX6 SOX9 STIP1 STRAP SYMPK THOC2 TLN1 TOP2B UBE2I UBE2L3 UBE2M UBE2V1 UGP2 UPF1 UTP15 UXS1 VAPA VAPB VCL WDR5 XPO1 XPO5

Column: peerj-11-14384-s006.xlsx-Q3_Pathway2Protein-Gene_name
Caption: Th17 cell differentiation (p = 0.0013603) were in the downregulated protein cluster (Fig. 8B; **Table S6**)  Lys acetylation datasets of cellular pathways  Click here for additional data file
Genes (105): ACSM4 ACTN4 ACY1 AIFM1 ALDH1A3 ALDOA ARHGDIA ARPC4 ASPH ATP5PO B4GALT1 CANX CAV1 CD59 CFL1 CHMP4B CKAP4 CTNNA1 CTTN CYFIP1 DDB1 DDX5 DNAJB1 DUSP16 EEF2 EMG1 EP300 FEN1 FLNA GOSR1 GOT1 GPC4 GPD2 H2AC12 H2AZ1 H2AZ2 H3C15 H4C1 H4C7 HADH HMGB1 HNRNPA1 HNRNPC HSD17B2 HSD17B4 HSP90B1 HSPA5 HSPH1 HYOU1 ITGB6 LAMA2 LAMA3 LDHA MAP2K2 MCM6 MRPS17 MYH10 NAE1 NEFL OR2G2 PCBP1 PDIA3 PDIA6 PIP4K2C PRKDC PSMC6 PSMD6 RHEB RPL21 RPL26 RPL3 RPL5 RPL6 RPL7 RPL8 RPN2 RPS13 RPS14 RPS16 RPS18 RPS6 SAE1 SDHA SEPTIN8 SF3A1 SF3A2 SHANK2 SHMT2 SLC3A2 SPTAN1 STIP1 STT3A STT3B TKT TMPRSS4 U2AF2 UBE3A UQCRFS1 VCP VDAC1 VEGFA WARS1 WBP11 YWHAB ZMAT2

Column: peerj-11-14384-s006.xlsx-all_Pathway2Protein-Gene_name; peerj-11-14384-s003.xlsx-all_Pathway2Protein-Gene_name
Caption: Th17 cell differentiation (p = 0.0013603) were in the downregulated protein cluster (Fig. 8B; **Table S6**)  Lys acetylation datasets of cellular pathways  Click here for additional data file
Genes (414): AARS1 ABI1 ACAA2 ACADVL ACAT1 ACLY ACO1 ACP1 ACSM4 ACTG1 ACTN4 ACTR3 ACY1 ADH5 ADSL AGPS AHCY AHCYL1 AHR AIFM1 AKR1B1 AKR1C1 ALAS1 ALDH1A3 ALDH2 ALDH6A1 ALDOA ALG5 AMOT AP1B1 APOH ARFGAP2 ARHGDIA ARHGEF28 ARHGEF7 ARPC1B ARPC4 ASPH ASS1 ATG3 ATP5PO ATP6V1A ATP6V1B2 ATP6V1E1 B4GALT1 BAG2 BLM BLVRA BMS1 BPNT1 BUB3 CAMK2D CANX CAPN1 CAPZA2 CAPZB CAV1 CBR1 CCDC6 CD55 CD59 CDC42 CFL1 CHEK1 CHMP1A CHMP4B CKAP4 CLIP1 CLTC CLTCL1 COL2A1 COX17 CPT2 CREBBP CTNNA1 CTNND1 CTPS1 CTSC CTSZ CTTN CUL3 CWC15 CYFIP1 DAZAP1 DCTN1 DCTN5 DDB1 DDX39B DDX46 DDX5 DFFA DHX15 DLD DNAH3 DNAJB1 DNM2 DNMT1 DOCK1 DSP DUSP16 DYNC1H1 ECH1 EEF2 EIF1 EIF1AX EIF2B3 EIF3H EIF3I EIF3J EIF4G1 EMG1 ENO1 EP300 F3 F9 FABP5 FASN FBL FEN1 FHL2 FIP1L1 FLNA FLNB GALE GALNT3 GANAB GARS1 GART GATM GEMIN5 GFPT1 GFPT2 GGCT GMDS GNAS GOSR1 GOT1 GPC4 GPD2 GSPT1 GSR GTF2I GTPBP4 H2AC12 H2AX H2AZ1 H2AZ2 H3-3A H3C15 H4C1 H4C7 HADH HADHA HADHB HDAC1 HIBCH HMGB1 HMGCL HMGCS1 HMGCS2 HMOX2 HNRNPA1 HNRNPA3 HNRNPC HNRNPM HNRNPU HNRNPUL1 HSD17B2 HSD17B4 HSP90AA1 HSP90AB1 HSP90B1 HSPA4 HSPA4L HSPA5 HSPA9 HSPH1 HUWE1 HYOU1 IDH1 IDH3A IDI1 IFI30 IGF2R IMPDH2 IQGAP2 ITGA2 ITGA6 ITGB4 ITGB6 ITPR3 KDM3A KIF5B KLC2 KMT2B KMT2C LAMA2 LAMA3 LDHA LIG1 LMAN1 LOC102724594 LRP5 MACROH2A1 MAP2K2 MCM6 ME1 MECR MET MIF MLKL MLLT1 MRPL3 MRPL32 MRPS12 MRPS17 MSH6 MTHFD1 MTREX MYH10 MYH9 MYO6 NAE1 NANS NARS1 NCOA2 NDUFA8 NEFL NNT NOP58 NSDHL NT5C NUCLEOLIN NUMB NUP62 OGDH OR2G2 P4HB PAFAH1B1 PAICS PARK7 PCBP1 PDCD6IP PDHA1 PDHB PDIA3 PDIA6 PDPK1 PFN1 PFN2 PGAM1 PGD PGK1 PIP4K2B PIP4K2C PKM POLR1B PPA2 PPIA PPP1CA PPP1R1B PPP2CA PPP2R5D PPP3R1 PPT1 PRDX1 PRDX5 PRKAR1A PRKAR2A PRKCA PRKDC PRPF8 PSMA6 PSMC3 PSMC4 PSMC5 PSMC6 PSMD1 PSMD11 PSMD6 PTGES3 PTPN11 PUF60 PYGB RAB1A RACK1 RAD50 RAN RANBP1 RANBP2 RARS1 RB1 RBBP5 RELA RHEB RHOA RPA1 RPE RPL10 RPL11 RPL15 RPL17 RPL18 RPL19 RPL21 RPL26 RPL27 RPL3 RPL34 RPL35A RPL5 RPL6 RPL7 RPL8 RPN1 RPN2 RPS11 RPS13 RPS14 RPS16 RPS18 RPS2 RPS20 RPS3A RPS4X RPS5 RPS6 RPS9 RRM1 SAE1 SBDS SCRIB SDHA SEC13 SEC31A SEC61B SEPHS1 SEPHS2 SEPTIN7 SEPTIN8 SERPINB5 SF3A1 SF3A2 SHANK2 SHMT2 SKP1 SLC3A2 SLC4A2 SMC3 SMS SNRPC SNX6 SORD SOX9 SP100 SPTAN1 SRPRB SRRM1 STAG2 STAT1 STIP1 STRAP STT3A STT3B SUCLA2 SYMPK THOC2 TIAM1 TKT TLN1 TMPRSS4 TOP2B TST TTR TXNDC5 TXNRD1 U2AF2 UBA2 UBA52 UBE2I UBE2L3 UBE2M UBE2V1 UBE2V2 UBE2Z UBE3A UGP2 UMPS UPF1 UPF2 UQCRFS1 UTP15 UXS1 VAPA VAPB VCL VCP VDAC1 VDAC2 VDAC3 VEGFA VPS35 WARS1 WBP11 WDR5 XPO1 XPO5 XRCC6 XRN2 YWHAB ZFYVE16 ZMAT2 ZNF33B ZNF347

Column: peerj-11-14384-s006.xlsx-Q4_Pathway2Protein-Gene_name
Caption: Th17 cell differentiation (p = 0.0013603) were in the downregulated protein cluster (Fig. 8B; **Table S6**)  Lys acetylation datasets of cellular pathways  Click here for additional data file
Genes (42): ACTG1 AKR1C1 ALAS1 AMOT APOH ARHGEF28 CAMK2D CD55 CD59 COL2A1 CREBBP CTSC CWC15 DDX46 DOCK1 EP300 F3 F9 GFPT2 H2AZ1 H4C1 HSP90B1 ITGA2 ITGA6 LRP5 MRPL3 MRPL32 PGAM1 PSMC5 PSMC6 RPA1 RPL15 RPN1 RPS14 RPS2 SLC4A2 TIAM1 TTR UMPS UPF2 ZNF33B ZNF347

Column: peerj-11-14384-s006.xlsx-Q2_Pathway2Protein-Gene_name
Caption: Th17 cell differentiation (p = 0.0013603) were in the downregulated protein cluster (Fig. 8B; **Table S6**)  Lys acetylation datasets of cellular pathways  Click here for additional data file
Genes (174): AARS1 ABI1 ACADVL ACO1 ACTG1 AGPS AHCY AHR AKR1B1 ALDH6A1 ALG5 ARPC1B ASS1 ATP6V1B2 ATP6V1E1 BAG2 BLM BLVRA BMS1 BPNT1 BUB3 CANX CAPN1 CAPZA2 CBR1 CDC42 CFL1 CHEK1 CHMP1A CLIP1 CLTC CLTCL1 CTPS1 CUL3 DCTN1 DCTN5 DDX46 DFFA DHX15 DYNC1H1 EEF2 EIF1 EIF2B3 EIF3J EIF4G1 EMG1 EP300 FASN FEN1 FHL2 FIP1L1 FLNB GALE GALNT3 GANAB GFPT1 GGCT GMDS GSPT1 GTF2I H2AX H3-3A H4C7 HADHA HADHB HMGCL HMGCS1 HMGCS2 HMOX2 HNRNPA3 HNRNPM HNRNPU HSP90AA1 HSP90AB1 HSPA4L HSPA9 IDH1 IDH3A IDI1 IFI30 IMPDH2 KIF5B KMT2C LIG1 LMAN1 MACROH2A1 MECR MET MIF MLKL MLLT1 MSH6 MTHFD1 MTREX MYH9 NARS1 NCOA2 NOP58 NT5C NUCLEOLIN NUMB NUP62 OGDH PAICS PDHA1 PDHB PDPK1 PFN1 PFN2 PGK1 PIP4K2B POLR1B PPIA PPP1CA PPP2CA PPP2R5D PPP3R1 PPT1 PRDX5 PRKCA PRPF8 PSMA6 PSMC4 PSMD1 RACK1 RARS1 RBBP5 RELA RHOA RPL10 RPL21 RPL3 RPL34 RPL35A RPS11 RPS14 RPS20 RPS3A RPS4X RPS5 RPS9 SAE1 SBDS SCRIB SEPHS2 SERPINB5 SHMT2 SKP1 SMC3 SORD SP100 SPTAN1 SRPRB SRRM1 STAG2 STAT1 STIP1 SUCLA2 TKT TST TXNDC5 TXNRD1 UBA2 UBA52 UBE2L3 UBE2V2 UBE2Z VAPA VDAC2 VDAC3 VPS35 XRCC6 XRN2 ZFYVE16
